Paper: PMC6808637
Gene lists read by software from the paper's tables and supplementary files (Rummagene). Names were converted to human gene symbols, whatever the organism studied; row order is not kept.

Column: gi-2019-17-3-e31.nxml--Gene
Caption: summary statistics (minimum, maximum, average, standard deviation) of GWAS beta effect, TPM and TC. **Table 2**  Genes with the lowest p-values (cutoff 0.0001) and their TC estimationPLPP3USP33PABPC4LCOL4A3BPARID4BARHGAP5RANBP17CYB5R3NXPE4KCNMA1WWOXFHL5MRPL19GCFC2PRKCEESRRG
Genes (16): ARHGAP5 ARID4B CERT1 CYB5R3 ESRRG FHL5 GCFC2 KCNMA1 MRPL19 NXPE4 PABPC4L PLPP3 PRKCE RANBP17 USP33 WWOX
